Source: Rummagene, which extracts columns of genes from supplementary tables. Genes are given as human symbols even where the study used another organism, and not in the table's order.

Genes (1844): AACS, AAMDC, AARD, AASS, ABAT, ABCA3, ABCA5, ABCA7, ABCB10, ABCB8, ABCB9, ABCC10, ABCD3, ABHD15, ABHD17A, ABHD17B, ABHD2, ABHD3, ABI1, ABLIM2, ABRAXAS1, ABTB1, ABTB2, ACACB, ACAD10, ACAD8, ACADSB, ACADVL, ACAP2, ACAP3, ACER2, ACOT7, ACSBG1, ACSL1, ACVR2A, ADAM10, ADAM15, ADAM22, ADARB1, ADCK5, ADCY1, ADGRA3, ADIPOR1, ADIPOR2, ADK, ADPRHL1, AFDN, AFF4, AFG3L2, AGFG2, AGTPBP1, AHCTF1, AHCYL2, AHI1, AHR, AIF1L, AK3, AKAP13, AKAP9, AKR7A2, AKR7A3, ALAD, ALDH16A1, ALDH3A2, ALDH4A1, ALDH5A1, ALDH6A1, ALDH9A1, ALDOA, ALG6, ALKBH5, ALS2, AMDHD2, AMIGO3, AMN1, AMOTL1, ANAPC16, ANGPTL4, ANGPTL6, ANKH, ANKHD1-EIF4EBP3, ANKRD24, ANKRD26, ANKRD33B, ANKZF1, ANOS1, ANTKMT, ANXA2, AP1S2, AP1S3, AP2A2, AP3B2, AP5S1, APAF1, APBA1, APBB2, APC2, API5, APLP2, APMAP, APOM, AQP3, ARC, ARF6, ARG2, ARHGAP17, ARHGAP26, ARHGAP39, ARHGAP45, ARHGAP5, ARHGEF12, ARHGEF18, ARHGEF26, ARID5A, ARIH1, ARIH2, ARL3, ARL6IP1, ARL8B, ARMCX3, ARMH4, ARRB2, ARRDC1, ARRDC3, ARSK, ARVCF, ASCC1, ASF1B, ASL, ASMTL, ASNS, ASRGL1, ATAD2, ATF3, ATF7-NPFF, ATF7IP, ATG16L2, ATG2A, ATG2B, ATG4B, ATOX1, ATP10D, ATP11B, ATP1A3, ATP1B2, ATP1B3, ATP5F1A, ATP6V0A1, ATP6V0C, ATP6V0D1, ATP6V0E2, ATP8A1, ATPAF2, ATPSCKMT, ATRIP, AZIN1, B3GALNT2, B3GALT1, B3GAT3, B3GNT2, B4GALT7, BACC1, BACE1, BACH2, BAG3, BAHD1, BAIAP2, BAIAP3, BBLN, BCAP29, BCAP31, BCKDHB, BCL2L11, BCL7B, BICC1, BICDL1, BIK, BLTP2, BMAL2, BMERB1, BMP2K, BMP6, BMP8A, BMP8B, BNIP3, BNIP3L, BOP1, BORCS6, BPHL, BRAT1, BRCA2, BRD2, BRI3BP, BRICD5, BRMS1L, BSCL2, BSG, BSN, BTAF1, BTG1, BUD31, BZW1, C11orf71, C11orf96, C1QL1, C1orf226, C1orf50, C21orf58, C2orf72, C3orf70, C6orf120, C6orf89, C7orf57, C8orf82, CA13, CAAP1, CABP7, CACNA1G, CACNA2D2, CACTIN, CADM2, CADPS2, CALCOCO1, CALM1, CAMK2B, CAMK4, CAPN5, CARHSP1, CASP3, CASP9, CASTOR2, CASZ1, CBFA2T2, CBX4, CCDC127, CCDC138, CCDC17, CCDC47, CCDC77, CCDC85B, CCDC92, CCDC93, CCM2, CCN2, CCND3, CCNDBP1, CCNE1, CCNE2, CCNL1, CCNYL1, CCR4, CCS, CCSER2, CD302, CD320, CD47, CD59, CD81, CDC37, CDC42EP2, CDC6, CDCA7L, CDH24, CDK11B, CDKN2D, CDO1, CDON, CDS1, CEBPA, CELSR3, CEMIP2, CEND1, CENPP, CENPX, CEP128, CEP131, CEP170B, CEP19, CEP192, CEP250, CEP295, CEP350, CEP78, CEP85, CEP85L, CERS6, CFAP119, CFAP410, CFAP44, CFD, CGN, CGNL1, CHAC2, CHAF1B, CHAMP1, CHCHD7, CHD1, CHD5, CHERP, CHKA, CHRM4, CHRNA5, CHST1, CHST12, CHST7, CHTF18, CHTF8, CHTOP, CIAO1, CILP2, CIRBP, CKB, CKMT1A, CLCC1, CLCN5, CLDN5, CLEC16A, CLGN, CLIC4, CLK1, CLPB, CLPTM1, CLSPN, CLSTN1, CLTCL1, CLU, CLYBL, CNBD2, CNFN, CNN3, CNNM2, CNNM3, CNNM4, COL2A1, COMP, COQ8A, COX19, COX5A, COX6A1, CPD, CPE, CPLANE1, CPNE1, CPOX, CREBZF, CREG1, CRK, CRY1, CRY2, CRYBG3, CRYGS, CSPG5, CSRNP1, CTC1, CTDP1, CTH, CTNNBIP1, CTR9, CTSK, CTSV, CUL3, CXXC1, CYB5D2, CYB5R1, CYP2U1, CYP46A1, CYTH1, CYTH3, CZIB, D2HGDH, DACT3, DAG1, DAGLB, DAPK3, DCAF16, DCHS2, DCUN1D2, DCXR, DDHD1, DDI2, DDX11, DECR2, DEGS1, DENND10, DENND2C, DENND3, DENND4A, DENND4C, DENND6A, DESI2, DEXI, DGAT1, DGCR2, DGCR6L, DGKH, DGKQ, DHFR, DHRS2, DHRS7B, DIP2A, DIPK2A, DISP3, DLK2, DLL4, DLST, DMAC2L, DMTF1, DMXL2, DNAH14, DNAJB1, DNAJB6, DNAJC1, DNAJC21, DNAJC5, DNAJC9, DNASE1L2, DNER, DNM1L, DNM3, DNMT1, DNMT3B, DOCK4, DONSON, DOP1A, DPP3, DPY19L1, DPYD, DSCC1, DTNB, DUSP14, DYNLL2, DYNLRB1, DYNLT1, DZIP1, E2F7, ECE1, EEF1AKMT1, EEF1D, EEFSEC, EEIG2, EEPD1, EFCAB12, EFNA3, EFNB1, EFNB2, EFR3B, EHD1, EID1, EID2B, EIF1B, EIF4A2, EIF4A3, EIF4EBP2, EIF5A2, ELAPOR2, ELAVL3, ELL3, ELMOD2, ELOF1, ELOVL3, ELOVL4, ENDOD1, ENO2, ENPP1, ENSA, ENTPD2, ENTPD5, ENY2, EP400, EPAS1, EPB41L5, EPHA7, EPHB3, EPHX1, EPS15, EPS15L1, ERCC6L2, ERICH5, ERMP1, ERN1, ERO1A, ERP44, ERVMER34-1, ESYT2, ESYT3, ETFDH, EVA1B, EVC, EVI5, EVI5L, EXO1, EXO5, EXOC6B, EXT2, EYA4, EZH1, EZH2, F8A1, F8A2, FAM107B, FAM111A, FAM111B, FAM117B, FAM120AOS, FAM120B, FAM13B, FAM149B1, FAM161B, FAM168B, FAM171A2, FAM171B, FAM174C, FAM177A1, FAM219A, FAM222A, FAM229A, FAM234A, FAM241A, FAM43A, FAM43B, FAM50A, FAM89B, FAM8A1, FAM91A1, FAN1, FANCE, FARP2, FBH1, FBXL15, FBXL6, FBXO21, FBXO31, FBXO33, FBXO48, FBXO5, FBXW5, FGD6, FGF18, FGF22, FGFR1, FGFR1OP2, FGFR3, FHIP1A, FIGNL1, FKBP1A, FKBP5, FLNC, FN3KRP, FNBP1, FOCAD, FOS, FOXJ1, FOXO1, FOXP4, FOXRED2, FRMD5, FSBP, FTH1, FTL, FUCA1, FUNDC2, FYN, FYTTD1, FZD1, FZD4, FZD8, GAB3, GABARAPL2, GADD45B, GAK, GALNT12, GALNT13, GALNT16, GAN, GAPDH, GAREM1, GARRE1, GATAD2A, GBF1, GCAT, GCDH, GCGR, GCH1, GCHFR, GCLC, GDE1, GDF11, GDPD5, GET1, GET4, GFOD1, GFPT2, GGH, GHITM, GIGYF2, GIT1, GJA3, GK, GKAP1, GLA, GLCCI1, GLCE, GLIPR2, GLMN, GLRB, GLUL, GLYATL1, GLYR1, GMCL1, GMNN, GNAI1, GNB5, GNPDA2, GNPTG, GOLGA6L9, GOLGA8A, GOLM2, GPAA1, GPHRB, GPR137C, GPR146, GPR20, GPRASP1, GPRIN1, GPS2, GPX4, GRAMD2A, GREB1L, GRHL1, GRIN1, GRK5, GRM2, GSK3B, GSKIP, GSN, GSR, GSTM3, GSTZ1, GTF2A1, GTF2B, GUCY1B1, GVQW3, GXYLT1, GXYLT2, H1-0, H1-10, H1-2, H1-3, H1-4, H1-5, H2AC11, H2AC13, H2AC15, H2AC17, H2AC18, H2AC25, H2AC6, H2AC7, H2AC8, H2AJ, H2AX, H2AZ2, H2BC11, H2BC12, H2BC15, H2BC17, H2BC18, H2BC21, H2BC26, H2BC4, H2BC5, H2BC6, H2BC7, H2BC8, H2BC9, H3-3A, H3-3B, H3-7, H3C1, H3C10, H3C15, H3C2, H3C3, H3C4, H3C6, H3C8, H4C14, H4C15, H4C16, H4C5, H4C8, H4C9, HABP4, HACE1, HAGH, HAP1, HAS3, HAT1, HAUS3, HAUS4, HBA1, HBEGF, HCFC1R1, HDAC3, HDHD2, HDHD3, HEATR5A, HEBP1, HECTD4, HELLS, HEMK2, HERC1, HERC2, HES6, HES7, HEXD, HEXIM1, HIF1AN, HIP1R, HLA-E, HLTF, HMGB2, HMGCL, HMGN1, HMGN2, HMOX2, HNRNPA2B1, HNRNPLL, HNRNPUL2, HOOK3, HOXA9, HP1BP3, HPCAL1, HPCAL4, HPGD, HRH3, HS6ST3, HSD11B2, HSDL2, HSF2, HSP90AA1, HSPA1B, HSPA4L, HTT, HUWE1, HYCC1, ICOSLG, ID1, IDH3A, IDS, IDUA, IER2, IER5, IFFO2, IFI30, IFT25, IFT80, IFT88, IGFBP2, IKZF5, IL17RD, IL18BP, IL6ST, IL9R, IMMT, INA, INF2, ING1, INPP4A, INPP5B, INPP5F, INPP5K, INTS1, INTS15, INTS5, INTS7, INTS8, IPMK, IQCN, IRAK2, ISCA1, ISM2, ISOC1, ISYNA1, ITIH4, ITPR2, ITSN1, IZUMO4, JAK1, JMJD7-PLA2G4B, JPH1, JPT1, JUNB, JUND, KANSL3, KBTBD12, KBTBD3, KCNAB2, KDM1B, KDM3A, KDM4B, KDR, KHDRBS3, KIAA0319L, KIAA0513, KIAA1958, KIF1B, KIF21A, KIF27, KIF3A, KIF5C, KIFC2, KLC1, KLF5, KLHL11, KLHL15, KLHL2, KLHL21, KLHL24, KLHL25, KLHL29, KLHL7, KLHL8, KMT2C, KPNA1, L2HGDH, LAG3, LAGE3, LAMC1, LARP1B, LCMT2, LDHA, LDLRAP1, LENG8, LEPR, LFNG, LGMN, LHX2, LIN7C, LMBR1, LMTK2, LOC102724428, LOC124904411, LOC128125816, LOC728392, LPCAT1, LPCAT3, LRCH4, LRP11, LRPAP1, LRRC1, LRRC10B, LRRC20, LRRC28, LRRC4, LRRC58, LRRC73, LRRC75A, LRRC8B, LRRC8C, LRWD1, LTA4H, LUC7L, LUC7L3, LUZP1, LYRM9, LYSET, LYSMD4, LZTS3, MAD1L1, MAF1, MAFA, MAGI1, MAGT1, MAN1A1, MAN1C1, MAN2A1, MAN2B1, MANBA, MAP1A, MAP1LC3B, MAP2, MAP2K1, MAP2K3, MAP2K7, MAP3K3, MAP3K8, MAP3K9, MAP6D1, MAPK1, MAPK8, MAPK8IP1, MAPRE2, MARCHF3, MARCKSL1, MARK2, MAST2, MAT2A, MCAM, MCL1, MCM3AP, MCM4, MCM7, MCOLN1, MCOLN3, MCRIP1, MCU, MCUR1, MDGA1, MED11, MED14, MED20, MED26, MED29, MEGF9, MEIG1, MERTK, METRNL, METTL23, METTL25B, MFAP1, MFSD11, MFSD12, MGAT4A, MIB1, MIB2, MICA, MICALL2, MICU1, MICU2, MIDN, MIEN1, MIGA2, MIMS2, MINDY2, MINPP1, MKNK1, MKNK2, MKRN2, MLLT3, MLXIP, MMD, MMP15, MMP17, MMP24OS, MNMIP1, MOAP1, MOCS2, MORC3, MPC1, MPC2, MPHOSPH8, MPHOSPH9, MPND, MPP1, MPV17L2, MRFAP1, MRFAP1L2, MRI1, MRNIP, MROH1, MRPL10, MRPL41, MRPS6, MSH3, MT-CO1, MT-CYB, MT3, MTM1, MTMR12, MTRES1, MTURN, MXD1, MXD4, MXI1, MYCBP2, MYCL, MYL12B, MYLIP, MYO10, MYO1D, MYO1E, MYO9A, MYORG, NABP1, NAGA, NANOS1, NANS, NAP1L4, NASP, NATD1, NAXE, NBEA, NBL1, NBR1, NCBP1, NCBP2, NCKIPSD, NDEL1, NDFIP2, NDRG1, NDST2, NDUFA2, NDUFB11, NDUFV3, NECAB2, NECAB3, NECTIN1, NEK8, NEK9, NEO1, NETO2, NEU1, NFKBIE, NFKBIZ, NFS1, NFYA, NGFR, NHERF1, NIBAN1, NID2, NIN, NIT1, NKD1, NKTR, NMT2, NOA1, NOCT, NOP56, NOP9, NOS1AP, NOTCH1, NPC1, NPC2, NPHP4, NPIPB2, NPIPB5, NPNT, NPPC, NPTX1, NPTXR, NQO1, NR4A2, NR4A3, NR6A1, NRARP, NRG2, NRGN, NRIP3, NRN1L, NSF, NSMF, NT5DC1, NT5M, NUDT11, NUDT15, NUDT4, NUP133, NUSAP1, NXF1, NXN, OAT, OAZ1, OCEL1, ODC1, ODF2, OGA, OGDH, OR2B6, ORAI1, ORC4, ORC6, OSBPL10, OSBPL6, OSBPL8, OSER1, OSGIN1, OSTF1, OTUD1, PABPC1, PABPC1L, PAFAH1B1, PAG1, PAIP2, PAIP2B, PAPSS1, PAQR4, PAQR8, PARD6A, PARD6B, PARP1, PC, PCDH1, PCDH19, PCDH9, PCLAF, PCLO, PCMT1, PCNA, PCNT, PCNX1, PCNX3, PCSK5, PCYOX1, PDCD6IP, PDE6D, PDF, PDK3, PDLIM3, PDPK1, PDXK, PDZD4, PEG10, PELI1, PEPD, PEX16, PEX39, PFKFB3, PGAM2, PGBD2, PGD, PGF, PGP, PHC2, PHETA1, PHF3, PHKA1, PHLDA2, PHLPP1, PHRF1, PHYH, PI4K2A, PIAS1, PICALM, PIEZO1, PIGH, PIGX, PIK3CB, PIM1, PIM2, PIN1, PINK1, PIP4K2A, PIP5K1C, PIP5KL1, PITHD1, PITPNC1, PITPNM1, PITRM1, PKIA, PKM, PKP2, PLA2G15, PLAGL1, PLCD1, PLCE1, PLCL1, PLD1, PLEC, PLEKHH3, PLOD2, PLPPR2, PLS1, PLSCR4, PLXNB2, PMPCA, PNMA1, PNP, PNPLA2, PNPLA8, PNRC1, PODXL, POLA2, POLD1, POLE, POLG, POLG2, POLN, POLR2A, POLR2H, POLR2L, POLR3K, POU3F1, POU4F1, PPAT, PPDPF, PPIA, PPIC, PPIP5K1, PPM1J, PPM1L, PPP1CA, PPP1R12C, PPP1R13B, PPP1R2, PPP1R21, PPP1R3E, PPP2R3B, PPP2R5A, PPP4R4, PPP6R3, PRADC1, PRAF2, PRDX1, PREX1, PRKAR2B, PRKRA, PRMT2, PRMT2IP, PROCA1, PRPF4, PRRC2A, PRTG, PRXL2B, PSEN1, PSMD2, PSMD3, PTEN, PTGES3, PTMA, PTPN1, PTPN12, PTPN14, PTPN3, PTPRA, PTPRZ1, PTTG1IP, PUDP, PUS3, PUS7, PYCR3, PYGB, QSOX1, RAB11FIP1, RAB11FIP3, RAB3A, RAB3IP, RAB44, RAB5IF, RAB6B, RAB9A, RABEP1, RABGAP1, RABIF, RAD51C, RALBP1, RALGAPA2, RALGPS1, RALY, RANBP10, RANBP2, RANBP9, RAP2B, RAPGEF6, RASAL2, RASD1, RASD2, RASEF, RASL11A, RAVER1, RBBP5, RBBP6, RBBP7, RBFA, RBM14-RBM4, RBPJ, RC3H1, RCOR1, RDH10, RDM1, RECQL4, REEP1, REEP6, RELB, RELL1, RELT, RET, RETREG3, RETSAT, RFC1, RFC5, RFESD, RFX2, RGCC, RGL1, RGMA, RGS10, RGS2, RHBDD2, RHBDL3, RHEBL1, RHOA, RHOV, RHPN1, RHPN2, RICTOR, RIMKLA, RIMS4, RIOK3, RIPK1, RMC1, RNASEH2C, RND1, RNF103, RNF114, RNF123, RNF141, RNF152, RNF168, RNF19B, RNF20, RNF227, RNF40, RNGTT, RNPC3, RO60, ROCK1, ROGDI, ROPN1L, RPA2, RPL12, RPL3L, RPLP1, RPP14, RPRD1A, RPS20, RPS6KA1, RPS6KA3, RPS6KA5, RPS6KA6, RRAGA, RRAGD, RRM2, RRP1B, RSPH3, RSRC2, RSRP1, RTF1, RTL5, RTN1, RTN3, RYBP, SAFB2, SAMD5, SAP30, SARAF, SAT1, SAV1, SBF1, SBNO1, SCAF4, SCAMP2, SCAND1, SCRIB, SDCBP, SDHA, SDHAF3, SEC14L5, SEC16A, SEC31B, SECISBP2, SEL1L3, SELENOM, SELENOO, SEMA3G, SEMA4D, SEMA6A, SEMA6C, SENP8, SEPTIN3, SERINC5, SERPINB9, SERPINE2, SERPINI1, SERTAD1, SESN1, SESN3, SFI1, SGK3, SGMS1, SGPP1, SGSH, SGSM1, SGSM3, SH2B2, SH2D3C, SH3GL2, SH3GLB2, SHMT1, SHPK, SIK2, SIN3A, SIPA1, SIRAL1, SIRT1, SIRT7, SKI, SKP1, SLBP, SLC10A3, SLC12A2, SLC12A6, SLC15A2, SLC16A1, SLC17A7, SLC19A3, SLC23A2, SLC25A14, SLC25A19, SLC25A27, SLC25A29, SLC25A4, SLC26A6, SLC27A1, SLC2A11, SLC2A13, SLC30A2, SLC30A3, SLC30A4, SLC35A1, SLC35E4, SLC35H1, SLC39A3, SLC40A1, SLC41A2, SLC43A2, SLC44A1, SLC47A1, SLC49A4, SLC5A3, SLC66A1, SLC66A2, SLC66A3, SLC67A2, SLC6A8, SLC8B1, SLC9A1, SLF2, SLFN5, SLX4, SMC1A, SMC3, SMC5, SMCHD1, SMG1, SMG5, SMIM10L2B, SMIM10L3, SMIM14, SMPD1, SMPD3, SNAP23, SNAP29, SNAPC4, SNCB, SNRNP25, SNRNP70, SNX1, SNX2, SNX22, SNX29, SNX30, SOBP, SOCS1, SOCS7, SOD1, SOD2, SON, SORBS1, SORT1, SOS2, SOWAHC, SOX13, SP4, SPAG9, SPATA2L, SPECC1L, SPHK1, SPIDR, SPIRE1, SPIRE2, SPOUT1, SPSB3, SPTAN1, SPTSSA, SQSTM1, SRCIN1, SRD5A3, SRGAP2, SRGAP2B, SRGAP2C, SRPK1, SRRM2, SRSF11, SRSF2, SRSF5, SSBP3, STAC2, STARD7, STARD9, STAU1, STIM2, STK17A, STK17B, STK3, STK32C, STK38L, STK4, STOX1, STRADA, STRAP, STRIP2, STS, STT3B, STUB1, STX12, STX3, STX7, STXBP1, SUN1, SUPT16H, SUPT6H, SUSD2, SUSD6, SUZ12, SYAP1, SYN1, SYNE2, SYNJ1, SYNM, SYP, SZRD1, TAF12, TAF1B, TAF3, TAF4B, TAF9, TANC1, TANGO2, TAOK2, TARS3, TAX1BP3, TBC1D12, TBC1D16, TBC1D20, TBC1D7, TBC1D8, TBCCD1, TBR1, TBX19, TBX2, TCAF2, TCAIM, TCF19, TCFL5, TCTN3, TDRKH, TEC, TECPR2, TECR, TEDC1, TEDC2, TELO2, TENT4B, TENT5C, TERF2IP, TESK2, TEX14, TEX15, TEX2, TEX261, TEX30, TFAM, TFCP2L1, TFRC, TGFBR3, THAP6, THAP8, THEM6, THEMIS2, THOC6, TIGD2, TIGD3, TIMP3, TINF2, TIPARP, TJP1, TJP2, TK1, TLCD1, TLL2, TLX1, TM7SF2, TMBIM6, TMCC3, TMEM120B, TMEM123, TMEM131L, TMEM151A, TMEM170B, TMEM175, TMEM178B, TMEM179B, TMEM187, TMEM191C, TMEM201, TMEM242, TMEM38B, TMEM41A, TMEM50A, TMEM50B, TMEM52, TMEM59L, TMEM70, TMEM86B, TMOD1, TMOD2, TNFAIP8, TNFRSF11A, TNFSF9, TNK2, TNKS2, TOB1, TOM1, TOM1L2, TONSL, TOP1MT, TOR1AIP2, TOR1B, TOR2A, TP53INP2, TP73, TPBGL, TPH2, TPI1, TPMT, TPPP, TPR, TPRA1, TPRG1L, TPRN, TRAFD1, TRAPPC14, TRAPPC4, TRAPPC9, TRIM13, TRIM24, TRIM33, TRIM36, TRIM37, TRIM45, TRIM62, TRIM66, TRIM68, TRIM9, TRNP1, TRPV1, TSC22D1, TSC22D2, TSEN34, TSG101, TSPAN12, TSPAN13, TSPAN3, TSPAN33, TSPYL1, TSPYL2, TST, TTC14, TTC19, TTC3, TTLL1, TTLL12, TUBB2B, TUBB3, TUBB4A, TUBB4B, TUBG1, TUBG2, TUBGCP5, TUFT1, TULP3, TUT4, TXLNA, TXNDC16, TXNIP, TXNL4A, TXNL4B, TXNRD1, TXNRD3, TYMS, TYW1B, UBAP2, UBE2A, UBE2D1, UBE2D4, UBE2V2, UBL3, UBL7, UBN1, UBR2, UBR3, UBR4, UBXN7, UCHL1, UCHL3, UCP2, UFD1, ULK1, UNC119, UNC119B, UNC13B, UNC13D, UNC45A, UNC79, UNG, UPF1, UQCC3, UQCC5, USP11, USP25, USP37, USP38, USP45, USP53, USP9X, UXS1, VAMP1, VASH1, VCP, VDR, VMAC, VPS13A, VPS13C, VPS16, VPS26A, VPS26B, VPS39, VPS51, VPS8, VWA1, VWA5B2, WASHC4, WASL, WDCP, WDR19, WDR26, WDR27, WDR31, WDR47, WDR7, WDR70, WDR91, WDR97, WHRN, WIPI2, WNK1, WNT11, WNT4, WNT9A, WRAP53, WRNIP1, WTAP, WWC3, XPC, XPR1, XRCC2, XRCC3, YTHDC1, ZBTB11, ZBTB20, ZBTB43, ZC3H10, ZC3H14, ZC3H8, ZCCHC12, ZCCHC14, ZCCHC17, ZCCHC2, ZCCHC24, ZDHHC14, ZDHHC22, ZDHHC23, ZER1, ZFP36, ZFPM1, ZFTRAF1, ZFYVE1, ZFYVE16, ZKSCAN2, ZMIZ2, ZMYND19, ZNF10, ZNF134, ZNF160, ZNF18, ZNF184, ZNF226, ZNF28, ZNF280C, ZNF287, ZNF347, ZNF367, ZNF417, ZNF431, ZNF441, ZNF442, ZNF445, ZNF45, ZNF451, ZNF468, ZNF480, ZNF483, ZNF529, ZNF554, ZNF578, ZNF589, ZNF611, ZNF620, ZNF625, ZNF654, ZNF664, ZNF696, ZNF701, ZNF713, ZNF75A, ZNF761, ZNF799, ZNF814, ZNF823, ZNF83, ZNF837, ZNF84, ZNF841, ZNF845, ZNF852, ZNF878, ZNRF2, ZRANB1, ZSCAN31, ZSWIM5, ZSWIM6, ZXDC, ZYG11B
Column: mmc5.xlsx-M_vs_C_139_up-Unnamed_0

Genes (1817): AACS, AAMDC, AARD, AASDH, AASS, ABCA3, ABCA5, ABCA7, ABCB10, ABCB8, ABCC10, ABCC5, ABCD3, ABCG2, ABHD15, ABHD17B, ABHD2, ABHD3, ABI1, ABLIM2, ABRAXAS1, ABTB1, ABTB2, ACAA1, ACAD10, ACAD8, ACADM, ACADSB, ACADVL, ACAP2, ACAP3, ACBD7, ACER2, ACSBG1, ACSL1, ACTR3B, ACVR2A, ACYP2, ADAM15, ADAM22, ADCK5, ADCY1, ADGRA3, ADIPOR1, ADIPOR2, ADK, ADPRHL1, AFDN, AFF4, AFG3L2, AGBL3, AGTPBP1, AHCTF1, AHCYL2, AHI1, AHR, AIF1L, AK3, AKAP9, AKR7A2, ALAD, ALDH3A2, ALDH4A1, ALDH6A1, ALDH9A1, ALDOA, ALG6, ALKBH5, AMIGO3, AMN1, AMOTL1, ANAPC16, ANGPTL4, ANGPTL6, ANKH, ANKHD1-EIF4EBP3, ANKRD10, ANKRD24, ANKRD26, ANKRD33B, ANKZF1, ANOS1, ANTKMT, ANXA2, AP1S2, AP1S3, AP3B2, APAF1, APBB2, APC2, API5, APLP2, APMAP, APOM, AQP3, ARAF, ARC, AREG, ARF6, ARG2, ARHGAP17, ARHGAP26, ARHGAP45, ARHGEF12, ARHGEF26, ARID4B, ARID5A, ARIH1, ARIH2, ARL13B, ARL15, ARL3, ARL6IP1, ARL8B, ARMC2, ARMCX3, ARMH4, ARRB2, ARRDC1, ARRDC3, ARSK, ASCC1, ASF1B, ASL, ASMTL, ASNS, ASRGL1, ATAD2, ATAD5, ATF3, ATF7-NPFF, ATF7IP, ATG16L2, ATG2A, ATG2B, ATG4B, ATP11B, ATP1A3, ATP1B2, ATP1B3, ATP5F1A, ATP6V0A1, ATP6V0B, ATP6V0D1, ATP6V0E2, ATP6V1D, ATPAF2, ATPSCKMT, ATRIP, ATRNL1, ATXN3, AZIN1, B3GALNT2, B3GAT3, B3GNT2, BACC1, BACH2, BAIAP2, BAIAP3, BBLN, BCAP29, BCKDHB, BCL2L11, BCL7B, BCLAF3, BEND6, BICC1, BICDL1, BIK, BMAL2, BMERB1, BMP2K, BMP6, BMP8A, BMP8B, BNIP3, BNIP3L, BNIPL, BORCS6, BORCS7, BPHL, BRCA2, BRD2, BRD7, BRD8, BRI3BP, BRICD5, BRMS1L, BTAF1, BTG1, BUD31, C11orf71, C17orf58, C18orf32, C1GALT1C1, C1QL1, C1orf226, C1orf50, C1orf56, C21orf58, C2orf72, C2orf92, C6orf89, C7orf57, C8orf76, C9orf85, CA13, CAAP1, CABP7, CACNA1G, CACNA2D2, CACUL1, CADM2, CAGE1, CALCOCO1, CALM1, CAMK2B, CAMK4, CAPN5, CARHSP1, CARMIL3, CASP3, CASP6, CASP8AP2, CASTOR2, CASZ1, CAT, CBFA2T2, CBX3, CBX4, CCDC127, CCDC138, CCDC17, CCDC47, CCDC77, CCDC82, CCDC93, CCHCR1, CCM2, CCN2, CCNDBP1, CCNE1, CCNE2, CCNL1, CCNYL1, CCR4, CCS, CCSAP, CD248, CD302, CD47, CD81, CD83, CDC14A, CDC37, CDC37L1, CDC42EP2, CDC50A, CDC5L, CDC6, CDCA7L, CDH24, CDK11B, CDK5R1, CDO1, CDON, CDS1, CDYL2, CELSR3, CEMIP2, CEND1, CENPK, CENPU, CENPX, CEP128, CEP131, CEP170B, CEP19, CEP192, CEP295, CEP350, CEP78, CEP85, CEP85L, CERS6, CETN2, CFAP206, CFAP410, CFAP44, CFAP70, CFD, CGN, CGNL1, CHAC2, CHADL, CHAF1B, CHAMP1, CHCHD7, CHD1, CHERP, CHKA, CHRM4, CHRNA5, CHST12, CHST7, CHTF8, CIAO1, CILP2, CIRBP, CISD2, CKB, CLCC1, CLDN5, CLEC16A, CLGN, CLIC4, CLK1, CLNS1A, CLPB, CLSPN, CLSTN1, CLTCL1, CLTRN, CLU, CLYBL, CMSS1, CNBD2, CNFN, CNN3, CNNM3, CNNM4, CNTFR, COL11A2, COL14A1, COL2A1, COMP, COQ8A, COX19, COX5A, COX6A1, CPD, CPEB4, CPLANE1, CPOX, CPPED1, CREBZF, CREG1, CRK, CRY1, CRY2, CRYBG3, CRYGS, CSPG5, CSPP1, CSRNP1, CTBS, CTC1, CTH, CTNNBIP1, CTR9, CTSK, CTSV, CUL3, CXADR, CXCL1, CYB5D2, CYB5R1, CYP2U1, CYP46A1, CYTH1, CYTH3, CZIB, DAAM1, DACT3, DAG1, DAGLB, DAPK3, DCAF16, DCUN1D2, DCXR, DDHD1, DDI2, DDX11, DEGS1, DENND10, DENND2C, DENND3, DENND4A, DENND4C, DESI2, DGAT1, DGCR2, DGKE, DGKH, DGKQ, DHFR, DHRS12, DHRS2, DHRS7B, DIP2A, DIPK2A, DISP3, DLK2, DLL4, DLST, DMTF1, DMXL2, DNAAF3, DNAH14, DNAH3, DNAH7, DNAJB1, DNAJB6, DNAJC1, DNAJC21, DNAJC9, DNASE1L2, DNER, DNM1L, DNM3, DNMT3B, DOCK4, DOCK9, DONSON, DPP3, DPY19L1, DPYD, DSCC1, DTNB, DUSP14, DUT, DYNLL2, DYNLRB1, DYNLT1, DYRK3, DZIP1, E2F7, EAPP, ECE1, EDEM3, EEF1D, EEFSEC, EEIG2, EEPD1, EFCAB12, EFNA3, EFNA4, EFNB2, EFR3A, EFR3B, EHD1, EID1, EID2B, EIF1B, EIF2B3, EIF4A2, EIF4A3, EIF4EBP2, ELAPOR2, ELAVL3, ELL3, ELMOD2, ELOF1, ELOVL3, ELOVL4, ELP1, ENDOD1, ENO2, ENPP1, ENSA, ENTPD2, ENTPD5, ENY2, EPAS1, EPB41L5, EPHA7, EPHB3, EPHX1, EPS15, ERCC6, ERCC6L2, ERICH5, ERMP1, ERN1, ERO1A, ERP44, ERVK3-1, ERVMER34-1, ESAM, ESCO1, ESYT2, ESYT3, ETFDH, ETNK1, EVI5, EVI5L, EXO1, EXO5, EXOC6B, EXT2, EZH1, EZH2, F8A1, F8A2, FAM107B, FAM111A, FAM111B, FAM117A, FAM120AOS, FAM120B, FAM13B, FAM149B1, FAM161B, FAM162A, FAM168B, FAM171B, FAM177A1, FAM219A, FAM220A, FAM222A, FAM229A, FAM234A, FAM241A, FAM3C, FAM43A, FAM43B, FAM50A, FAM89B, FAM8A1, FAM91A1, FAN1, FANCE, FANCM, FARP2, FBH1, FBXO21, FBXO24, FBXO3, FBXO31, FBXO33, FBXO8, FBXW2, FBXW5, FERMT3, FGD4, FGD6, FGF18, FGFR1, FGFR1OP2, FGFR3, FHIP1A, FIG4, FIGNL1, FKBP5, FN3KRP, FNBP1, FOCAD, FOXJ1, FOXRED2, FRMD5, FSBP, FTH1, FTL, FUCA1, FUNDC2, FYN, FZD1, FZD4, FZD8, GAB3, GABARAPL2, GADD45B, GAK, GALNT12, GALNT13, GALNT16, GAN, GAPDH, GAREM1, GATAD2A, GATC, GBF1, GCDH, GCH1, GCHFR, GCLC, GDE1, GDF11, GET1, GET4, GFOD1, GFPT2, GGH, GGN, GHITM, GIGYF2, GINM1, GIT1, GJA3, GK, GKAP1, GLA, GLCCI1, GLCE, GLE1, GLIPR2, GLMN, GLRB, GMCL1, GMNN, GMPR, GNAI1, GNB5, GNPDA2, GNPTG, GNRH1, GOLGA6L9, GOLGA8A, GOLGB1, GOLM2, GPAA1, GPATCH11, GPHRA, GPR137B, GPR137C, GPR146, GPR155, GPR20, GPRASP1, GPRIN1, GPS2, GPX4, GRAMD2A, GREB1L, GRHL1, GRIN1, GRK5, GRM2, GSK3B, GSKIP, GSN, GSR, GSTM3, GSTZ1, GTF2A1, GTF2B, GTF3C1, GUCY1B1, GVQW3, GXYLT1, GXYLT2, H1-0, H1-10, H1-2, H1-3, H1-4, H1-5, H2AC11, H2AC13, H2AC15, H2AC17, H2AC18, H2AC25, H2AC6, H2AC7, H2AC8, H2AJ, H2AX, H2AZ2, H2BC11, H2BC12, H2BC15, H2BC17, H2BC18, H2BC21, H2BC26, H2BC4, H2BC5, H2BC6, H2BC7, H2BC8, H2BC9, H3-3A, H3-3B, H3-7, H3C1, H3C10, H3C15, H3C2, H3C3, H3C4, H3C6, H3C8, H4C12, H4C14, H4C15, H4C16, H4C5, H4C8, H4C9, HABP4, HACE1, HAGH, HAP1, HAS3, HAT1, HAUS3, HBA1, HBEGF, HBS1L, HCFC1R1, HDAC3, HDHD3, HEATR5A, HEATR5B, HEBP1, HELLS, HEMK2, HERC1, HES6, HES7, HEXB, HEXD, HEXIM1, HEY2, HIBADH, HINFP, HLTF, HMGB2, HMGCL, HMGN1, HMGN2, HMOX2, HNRNPA2B1, HNRNPUL2, HOXA9, HP1BP3, HPCAL4, HPGD, HRH3, HS6ST3, HSDL1, HSDL2, HSF2, HSP90AA1, HSPA1B, HSPA4L, HTATSF1, HTT, HYCC1, ICOSLG, ID1, IDH3A, IDI1, IDS, IDUA, IER2, IER5, IFFO2, IFI30, IFNAR1, IFT25, IFT52, IFT80, IFT88, IGFBP2, IKZF5, IL6ST, IL9R, IMMT, INA, INCA1, ING1, INPP4A, INPP5B, INPP5F, INPP5K, INTS12, INTS15, INTS5, INTS7, INTS8, IPMK, IQCN, IQUB, IRAK2, ISCA1, ISM2, ISOC1, ISYNA1, ITFG2, ITIH4, ITPR2, IZUMO4, JAK1, JMJD7-PLA2G4B, JPH1, JPT1, JUNB, JUND, KANSL2, KANSL3, KATNIP, KBTBD12, KBTBD3, KCNAB2, KCNAB3, KCNC1, KDM1B, KDM3A, KDM4B, KDR, KHDRBS3, KIAA0319L, KIAA0513, KIAA1958, KIF1B, KIF21A, KIF27, KIF3A, KIF5C, KIFC2, KLC1, KLF5, KLHL11, KLHL15, KLHL2, KLHL21, KLHL24, KLHL25, KLHL29, KLHL7, KLHL8, KMT2C, KPNA1, L2HGDH, LAG3, LAGE3, LAMC1, LAMP3, LARP1B, LASP1NB, LCMT2, LDLRAP1, LENG8, LEPR, LFNG, LGMN, LIN7C, LMBR1, LMBRD2, LMTK2, LOC102723564, LOC102724428, LOC122539214, LOC124904411, LOC728392, LPCAT3, LRCH4, LRP11, LRPAP1, LRRC1, LRRC15, LRRC20, LRRC28, LRRC57, LRRC58, LRRC73, LRRC75A, LRRC8C, LRWD1, LTA4H, LUC7L, LUC7L3, LUZP1, LYRM7, LYRM9, LYSET, LYSMD4, LZTS3, MAD1L1, MAF1, MAFA, MAGT1, MAN1A1, MAN1A2, MAN1C1, MAN2A1, MAN2B1, MANBA, MAP1A, MAP1LC3B, MAP2, MAP2K1, MAP2K3, MAP2K7, MAP3K3, MAP3K9, MAP6D1, MAP9, MAPK1, MAPK8, MAPK8IP1, MAPRE2, MAPT, MARCHF3, MARCKSL1, MAST2, MAT2A, MCAM, MCL1, MCM4, MCOLN3, MCRIP1, MCU, MCUR1, MDGA1, MEA1, MED11, MED14, MED20, MED26, MED31, MEGF9, MEIG1, METTL23, METTL25B, MFAP1, MFSD11, MFSD12, MGAT4A, MIB1, MIB2, MICA, MICALL2, MICU1, MICU2, MIDN, MIGA2, MIMS2, MINDY2, MINPP1, MKNK1, MKNK2, MKRN2, MLLT3, MMAA, MMD, MMP15, MMP17, MMP24OS, MNMIP1, MOAP1, MOCS2, MORC3, MORN1, MPC1, MPC2, MPHOSPH8, MPHOSPH9, MPP1, MPV17L2, MRFAP1, MRFAP1L2, MRI1, MRNIP, MRPL41, MRPL48, MRPS14, MRPS6, MRS2, MSH3, MT-ATP6, MT-ATP8, MT-CO1, MT-CO3, MT-CYB, MT-ND1, MT-ND4, MT3, MTM1, MTMR12, MTOR, MTRES1, MTURN, MXD1, MXD4, MXI1, MYCL, MYL12B, MYLIP, MYO1D, MYO5B, MYO6, MYORG, NABP1, NAGA, NAGK, NANOS1, NANS, NAP1L4, NAPEPLD, NASP, NATD1, NAXE, NBEA, NBR1, NCAPH, NCBP2, NCKIPSD, NDFIP2, NDRG1, NDST2, NDUFA2, NDUFAF1, NDUFB11, NECAB2, NECTIN1, NEK9, NETO2, NEU1, NFKBIE, NFKBIZ, NFS1, NGFR, NHERF1, NIBAN1, NID2, NIN, NIPAL1, NIT1, NKD1, NKIRAS1, NKTR, NOA1, NOCT, NOP56, NOP9, NOS1AP, NOTCH1, NPC1, NPC2, NPHP3, NPHP4, NPNT, NPPC, NPTX1, NPTXR, NR4A2, NR4A3, NR6A1, NRARP, NRG2, NRGN, NRIP3, NRN1L, NSF, NSMF, NUB1, NUBP1, NUDT11, NUDT15, NUDT4, NUP133, NUSAP1, NUTM2D, NXF1, NXPH3, OAT, OAZ1, OCEL1, OCLN, ODC1, ODF2, OGA, OGDH, ONECUT2, OR2B6, ORAI1, ORC4, ORC6, OSBP2, OSBPL10, OSBPL6, OSBPL8, OSER1, OSTF1, OTUD1, OTUD3, P4HA3, PABPC1, PABPC1L, PAFAH1B1, PAG1, PAIP2, PAIP2B, PAPSS1, PAQR3, PARD6A, PARP1, PAXBP1, PBRM1, PC, PCCB, PCDH1, PCDH19, PCDH9, PCLAF, PCLO, PCMT1, PCMTD2, PCNA, PCNT, PCP4L1, PCSK5, PCYOX1, PDCD6IP, PDE6D, PDHB, PDK3, PDPK1, PDXP, PEG10, PELI1, PEPD, PEX39, PFKFB3, PGAM2, PGBD2, PGD, PGF, PGP, PHC2, PHETA1, PHF3, PI4K2A, PIAS1, PIAS2, PICALM, PIGH, PIGX, PIGZ, PIK3CB, PIKFYVE, PIM1, PIM2, PINK1, PIP4K2A, PIP5KL1, PITHD1, PITRM1, PKIA, PKP2, PLA2G15, PLA2G4B, PLAG1, PLAGL1, PLCD1, PLCE1, PLD1, PLEKHH2, PLIN5, PLOD2, PLS1, PMPCA, PMPCB, PNMA1, PNP, PNPLA2, PNPLA8, PNRC1, PODXL, POLE, POLG, POLG2, POLN, POLR2A, POLR2H, POLR2L, POLR3GL, POU3F1, POU4F1, PPAT, PPIA, PPIC, PPIP5K1, PPM1J, PPM1L, PPP1CA, PPP1R12B, PPP1R12C, PPP1R13B, PPP1R2, PPP1R3E, PPP2R5A, PPP4R4, PPP6R3, PRADC1, PRAF2, PRDX1, PREX1, PRKAA1, PRKACA, PRKAR2B, PRKRA, PRMT2, PRMT2IP, PROCA1, PROSER2, PRPF18, PRPF38B, PRPF4, PRRT3, PRTG, PSEN1, PSMA4, PSMD2, PTAR1, PTEN, PTGES3, PTMA, PTPN1, PTPN3, PTPRA, PTTG1IP, PUDP, PUS3, PYCR3, PYGB, QSOX1, RAB11FIP1, RAB11FIP3, RAB3A, RAB3IP, RAB44, RAB5IF, RAB6B, RAB9A, RABEP1, RABGAP1, RABIF, RAD51C, RAD54B, RAD9A, RALBP1, RALGAPA2, RALGPS1, RALY, RANBP10, RANBP2, RANBP9, RAP1A, RASAL2, RASD1, RASD2, RASEF, RASL11A, RB1, RB1CC1, RBBP5, RBBP6, RBBP7, RBFA, RBM14-RBM4, RBPJ, RC3H1, RCOR1, RDH10, RECQL, RECQL4, REEP1, REEP6, RELB, RELL1, RELT, RET, RETREG3, RETSAT, RFC1, RFC5, RFESD, RFX2, RGL1, RGS10, RGS2, RHBDL3, RHEBL1, RHOV, RHPN1, RHPN2, RIC1, RICTOR, RIMKLA, RIMS4, RIOK3, RIPK1, RLIG1, RMC1, RNASEH2C, RND1, RNF103, RNF141, RNF19B, RNF227, RNF40, RNGTT, RNPC3, ROCK1, ROGDI, ROPN1L, RORA, RPA2, RPA3, RPAP3, RPL12, RPL17-C18orf32, RPL3L, RPP14, RPRD1A, RPS20, RPS6KA1, RRAGA, RRAGD, RRM2, RRP1B, RSPH3, RSRC2, RSRP1, RTF1, RTL5, RTN1, RTN3, RYBP, SAFB2, SAMD5, SAP30, SARAF, SAT1, SAV1, SAYSD1, SBNO1, SCAF4, SCAMP2, SCAND1, SCRIB, SDCBP, SDHA, SDHAF3, SEC16A, SEC22A, SEC31B, SEL1L3, SELENOM, SELENOO, SEMA3G, SEMA4D, SEMA6C, SENP2, SENP8, SEPTIN3, SERINC5, SERPINB9, SERPINE2, SERPINI1, SERTAD1, SESN1, SESN3, SFI1, SFR1, SGK3, SGMS1, SGPP1, SGSH, SGSM3, SH2B2, SH2D3C, SH3GL2, SH3GLB2, SHBG, SHMT1, SHQ1, SIK2, SIPA1, SIRAL1, SIRT1, SIRT7, SKI, SKP1, SLBP, SLC12A2, SLC12A6, SLC15A2, SLC16A1, SLC16A10, SLC17A7, SLC19A3, SLC23A2, SLC25A19, SLC25A27, SLC25A4, SLC26A4, SLC27A1, SLC2A11, SLC2A13, SLC30A2, SLC30A3, SLC30A4, SLC35A1, SLC35A5, SLC35E4, SLC35H1, SLC40A1, SLC41A2, SLC43A2, SLC44A1, SLC49A4, SLC5A3, SLC66A1, SLC66A2, SLC66A3, SLC6A4, SLC6A8, SLC8B1, SLC9A1, SLF2, SLFN5, SLX4, SMC1A, SMC3, SMC5, SMCHD1, SMG1, SMIM10L2B, SMIM10L3, SMPD1, SMPD3, SNAP29, SNAP47, SNAPIN, SNCB, SNRNP25, SNX2, SNX22, SNX29, SNX30, SOCS1, SOD1, SOD2, SORBS1, SORT1, SOS2, SOWAHC, SOX13, SP4, SPAG9, SPATA2L, SPECC1L, SPIDR, SPIRE1, SPIRE2, SPOUT1, SPSB3, SPTAN1, SPTSSA, SPTY2D1, SQSTM1, SRCIN1, SRD5A3, SRGAP2, SRGAP2B, SRGAP2C, SRPK1, SRSF11, SRSF5, STARD5, STARD7, STARD9, STAU1, STIM2, STK17A, STK17B, STK3, STK32C, STK38L, STK4, STOX1, STRADA, STRAP, STRIP2, STS, STT3B, STUB1, STX12, STX7, STXBP1, SUB1, SUN1, SUPT16H, SUPT6H, SURF1, SUSD2, SUSD6, SUZ12, SVIP, SYAP1, SYN1, SYNE2, SYNJ1, SYNM, SYP, SYTL3, TACC1, TAF12, TAF3, TAF4B, TAF7, TAF9, TANGO2, TARS3, TAX1BP3, TBC1D16, TBC1D20, TBC1D2B, TBC1D7, TBC1D8, TBR1, TBX19, TBX2, TCAF2, TCAIM, TCF19, TCFL5, TCTN3, TDRKH, TEC, TECPR2, TECR, TEDC2, TENT4B, TENT5C, TERF2IP, TESK2, TEX14, TEX15, TEX2, TEX261, TEX30, TFAM, TFCP2L1, TFRC, THADA, THAP6, THAP8, THEM6, THEMIS2, THOC1, THOC2, THOC6, TIGD2, TIGD3, TIMP3, TINF2, TIPARP, TIPE3, TJP2, TLCD1, TLL2, TLX1, TM7SF2, TMBIM6, TMEM120B, TMEM123, TMEM131L, TMEM14A, TMEM151A, TMEM170B, TMEM179B, TMEM187, TMEM191C, TMEM201, TMEM242, TMEM38B, TMEM41A, TMEM50A, TMEM50B, TMEM52, TMEM70, TMOD1, TMOD2, TMOD3, TNFAIP8, TNFRSF11A, TNFSF9, TNKS2, TOB1, TOM1, TOM1L2, TONSL, TOP1MT, TOR1AIP2, TOR1B, TOR2A, TP53INP2, TPH2, TPMT, TPPP, TPR, TPRA1, TPRG1L, TPRN, TRAFD1, TRAPPC14, TRAPPC9, TRIM13, TRIM24, TRIM33, TRIM36, TRIM37, TRIM45, TRIM52, TRIM62, TRIM68, TRIM9, TRMO, TRNP1, TRPV1, TSC22D1, TSEN34, TSG101, TSGA10, TSPAN12, TSPAN13, TSPAN3, TSPAN31, TSPAN33, TSPYL2, TST, TTC13, TTC14, TTC19, TTLL1, TTLL12, TUBB2B, TUBB3, TUBB4A, TUBB4B, TUBG1, TUBG2, TUBGCP5, TUFT1, TULP3, TXLNA, TXNDC12, TXNDC16, TXNIP, TXNL4A, TXNL4B, TXNRD1, TXNRD3, TYMS, TYW1B, UAP1, UBAP1L, UBAP2, UBE2A, UBE2B, UBE2D1, UBE2D4, UBE2H, UBE2V2, UBL3, UBL7, UBN1, UBR2, UBR3, UBXN7, UCHL1, UCHL3, UFD1, UGGT2, UGT8, ULK1, UNC119, UNC119B, UNC13B, UNC13D, UNC45A, UNG, UPF1, UPK1A, UQCC5, USP11, USP16, USP25, USP37, USP38, USP45, USP53, UXS1, VAMP1, VASH1, VCP, VDR, VMAC, VPS13A, VPS16, VPS26A, VPS26B, VPS39, VPS4B, VPS8, VWA5B2, WASHC4, WASL, WDCP, WDR19, WDR26, WDR27, WDR31, WDR47, WDR7, WDR70, WDR91, WDR97, WHRN, WIPI2, WNT11, WNT4, WNT9A, WRAP53, WTAP, WWC3, XPA, XPC, XPR1, XRCC2, YEATS2, YTHDC1, ZBTB11, ZBTB43, ZC2HC1A, ZC3H10, ZC3H14, ZC3H6, ZC3H8, ZCCHC12, ZCCHC14, ZCCHC17, ZCCHC2, ZCCHC24, ZDHHC14, ZDHHC22, ZDHHC23, ZER1, ZFP36, ZFPM1, ZFYVE1, ZKSCAN2, ZMIZ2, ZMYND19, ZNF10, ZNF101, ZNF134, ZNF160, ZNF18, ZNF184, ZNF226, ZNF28, ZNF280C, ZNF287, ZNF320, ZNF347, ZNF367, ZNF431, ZNF441, ZNF442, ZNF445, ZNF45, ZNF451, ZNF468, ZNF480, ZNF483, ZNF540, ZNF554, ZNF567, ZNF578, ZNF589, ZNF595, ZNF611, ZNF620, ZNF654, ZNF664, ZNF701, ZNF713, ZNF75A, ZNF761, ZNF765, ZNF776, ZNF782, ZNF791, ZNF799, ZNF808, ZNF814, ZNF823, ZNF83, ZNF84, ZNF841, ZNF845, ZNF852, ZNF878, ZNG1A, ZNG1B, ZRANB1, ZSWIM5, ZSWIM6, ZXDC, ZYG11B
Column: mmc5.xlsx-B_vs_C_139_up-Unnamed_0

Paper: PMC12603759 (part 3 of 3)
